Paper: PMC2768185
Source: Rummagene, which extracts columns of genes from supplementary tables. Genes are given as human symbols even where the study used another organism, and not in the table's order.

Column: zdb2506.nxml--Gene
Caption: 0.05, n = 5, an effect that was blocked by the glucocorticoid antagonist RU-38486 (**Table 1**)  mRNA expression of key components of the insulin-signaling cascade and glucocorticoid metabolism in C2C12 rodent skeletal myocytes measured using real-time PCR after treatment with Dex (1 μmol/l, 24 h) with or without the glucocorticoid receptor antagonist, RU38486 (10 μmol/l)InsRIRS1AKT1AKT2PI3K(p85)GLUT411βHSD1H6PDHAS160
Genes (6): AKT1, AKT2, H6PD, IRS1, SLC2A4, TBC1D4
